Paper: PMC2584947
Gene lists read by software from the paper's tables and supplementary files (Rummagene). Names were converted to human gene symbols, whatever the organism studied; row order is not kept.

Column: 6604729a.nxml--Unnamed_0
Genes (5): CD8A HMMR APAF1 MST1 PEBP1
